Gene lists read by software from the paper's tables and supplementary files (Rummagene). Names were converted to human gene symbols, whatever the organism studied; row order is not kept.

Genes (14): ADORA2B, CA12, CA2, CA4, CD177, CD24, CEACAM7, FXYD3, IL1R2, LEFTY1, MUC4, NXPE4, SFN, SLC16A1
Column: v1.xml-Table_2-a_Colonic_biomarkers

Paper: PMC5988644
